Paper: PMC10266353 (part 3 of 4)
Gene lists read by software from the paper's tables and supplementary files (Rummagene). Names were converted to human gene symbols, whatever the organism studied; row order is not kept.

Column: Table_2.csv--Unnamed_0
Caption: Click here for additional data file
Genes (1965): AGPAT3, LAT2, JCHAIN, ZDHHC12, ATP5F1C, OGA, COX4I1, WIPF1, ZYX, NCOA2, HSPH1, LAMTOR2, FAM50A, MED13L, TMEM35B, HNRNPU, ABCA5, CSGALNACT2, UBE2Q1, STK17B, NUDT21, GLCCI1, YWHAE, RRM2B, SOS1, CTSL, STMN1, RAB10, IL32, SERINC1, PCLAF, ZBTB38, LIMS1, GUK1, PSD4, HVCN1, TPM4, CASC3, ITM2B, PTTG1, PTPN6, LEF1, NOP10, S100A9, TDG, CELF2, NMRK1, RPS20, ATP11B, STX17, BHLHE40, HLA-DQB1, NOTCH2, CYB5A, CALM3, RPN1, SOD1, MPC2, CLCN3, CPNE5, PRKACA, BECN1, PSMC2, P2RY10, ACTG1, GATA3, MYL12A, H1-10, DCAF7, BEX3, PBX4, FAM120AOS, PPP1CA, CNIH1, COX8A, MAML2, COX6C, MEF2C, TNFSF8, PSMD14, ATP6V0E1, IRF2BP2, NOTCH1, FKBP1A, C18orf32, PHF3, TSPYL4, SYNCRIP, CCDC82, PTPN7, RALGDS, CCNG1, DCTN3, RPS25, EXOC5, MAN1C1, CLEC2D, COPA, SAT1, STK24, FDXR, CREBL2, TNFSF4, TPP1, IER3IP1, EML4, PFDN2, TYMP, DENR, TGOLN2, FCRLA, MYL6B, KLF10, NFAT5, NUP62, DDIT4, LYL1, ANXA5, SNRPD3, DNAJB14, NUSAP1, LCP2, SMC2, MRPS21, CTBP1, TMED8, OSBPL9, BOLA3, TIMM8B, TLE4, PSMB2, GHITM, NDUFA8, RNF19B, ABAT, SNX9, FLII, SERINC3, LEPROTL1, HLA-DQA1, TOP2B, CRYBG1, CRTAP, TMEM60, SP3, RPS29, SNRPE, MAST4, TUBB, MOB1A, AKNA, ABCF1, H1-3, JARID2, PSME3IP1, TMEM41B, DNAJC8, SRSF9, MRPS6, CCDC25, CBR1, LYPLA1, DNAJB6, FABP5, BTG1, LRRC58, RPL37, ANKRD39, CKLF, TNFRSF25, MIF, GLO1, DUSP4, SPCS2, RPL36, S100P, MFAP1, CALM2, NABP1, GABARAPL2, ARPC5L, ARHGDIB, ARPP19, HDIP1, LARP4, MYEF2, KCTD20, CYBB, PPP6R2, CMTM3, RPS6KA3, TLR10, PDXK, COX20, TOR1AIP1, GIMAP7, YIPF3, CD7, C12orf75, SELENOK, PPP2CA, RPL23, C11orf58, ATP6V1F, PAX5, SAMD1, RASA2, HLA-C, ARIH2, PHF20L1, NENF, JAK1, MSN, APRT, TTC39C, SKIL, LAMTOR4, FCRL1, PPM1B, HNRNPH1, SSU72, SLC25A46, MT-ATP8, GBP5, SPCS3, BLK, TSEN15, SPTAN1, FMNL3, RPN2, ELOB, ATAD2, SLC1A4, A1BG, TFDP2, TNFRSF13B, RPL22, PSTPIP1, NDUFA12, POU2F2, IQGAP2, BMI1, UBE2R2, GLG1, YWHAQ, ATP5ME, S100A8, SELENOH, FIS1, ATP5MK, GPI, S1PR1, CSTB, TCEA1, TRAF3IP3, ARMCX3, MICOS10, SFT2D2, TMEM33, RFLNB, TRAPPC4, SRSF5, ENY2, COMMD4, RNF19A, SNRPD2, WBP11, SUSD6, MSRB2, PSMB6, TTC7A, CLPTM1L, EVL, TOX2, ARHGEF9, PTPRC, UPF3A, AFF3, CLN5, SERTAD2, RGS10, DNAJC21, MICAL2, KHDRBS1, CISD2, GLRX5, RASSF5, GNG4, CISD1, ACADVL, SERF2, RBIS, SLC38A2, TRIP12, DR1, MRPL36, S100A11, EBF1, IFT20, RAC2, TOX4, HADHA, FOS, ZMAT3, RALA, CD44, TZMP1, OCIAD1, RHOF, SIKE1, NONO, PABPN1, GABARAP, CD72, NME2, RCC2, CD247, RHOC, PKM, CBX5, FCER2, RPS10, GOLPH3, TM9SF3, FAM177A1, DGUOK, CFL1, TMEM258, SCML1, ZCRB1, RNF7, JTB, HNRNPUL2, NR3C1, MRPL34, CCNK, NKAP, TXNDC17, BBX, ZCCHC17, PPP1R2, KRTCAP2, VDR, DLD, CDCA7, POLR2L, MGST3, CLIC1, ITGAL, IDI1, MBD5, EIF5B, ARAP2, CMIP, RPS16, HUWE1, C12orf76, NQO2, RPAIN, DNAJA2, SS18L2, BAD, SUB1, PTPN13, SELL, THOC7, LMAN2, VTI1B, PITPNC1, CORO1B, RBPJ, ARL8B, SIVA1, RPS19BP1, NOP53, PAIP2, TMEM208, NDUFA6, CEMIP2, N4BP2, EDEM1, TMEM245, KLF12, COX16, RBM17, UBR5, MR1, INSIG1, ATP6V0B, IGFLR1, HNRNPL, RAD21, ATF3, IKBIP, TMSB4X, ELOC, CD3G, PSMD12, GSTO1, SDF4, REST, WDR1, BCL2L11, NRDC, CXXC5, KANSL1, SLC9A9, PSMA4, EIF4EBP2, DPP7, PYCARD, TP53INP1, GZMA, RPS11, CDC42SE1, TSPO, RANBP6, JUN, NDUFS6, RHOA, UBN1, FLNA, ATP5MC2, PPP6R1, ATP5PB, RPS24, OTULIN, SNRPD1, CYP1B1, ABTB3, CERT1, BUD31, ATP6V1E1, MOB3A, NDFIP2, RNF115, CPNE3, RNPEPL1, ZNF609, COBLL1, NDUFC1, NDUFB11, SOCS4, SPATA13, RAPGEF6, LSM6, COTL1, AP2S1, AHCYL1, MAP4, H2AZ1, IQGAP1, CD83, LAMTOR5, CD79B, BUB3, RRM1, PLEKHB2, DCUN1D5, C1orf122, C19orf53, SLC25A6, HLA-DMB, TRNAU1AP, MFF, SPG7, CYSTM1, SLC6A6, IKZF4, TBL1XR1, POLR2H, PCYOX1, HSBP1, ETNK1, MAP4K4, CKAP2, SMS, JUND, RAB1B, XPO1, PEA15, PSMD1, MRPL21, SRSF7, TACC1, ZNF281, EDF1, KPNB1, ASXL1, ATP5MG, CHMP4B, BPNT2, ANAPC11, TMEM50B, MLF2, CLSTN1, SEC11C, OGT, COX7A2, MCM6, CLDND1, MAP3K2, PCSK1N, DEF8, TMEM50A, ABI2, PDCL3, ATP5MJ, FAM168B, STARD4, CDC42, SUPT16H, GRSF1, STX16, XRN2, PPP1CB, KDM5A, METTL23, EMB, RPLP0, COMMD8, DAZAP2, NCOA7, TLN1, COMMD3, ACTB, UBC, CHD8, SIAH2, HDLBP, NME3, MRPS16, PPP1R7, ERVK3-1, TOMM6, HLA-DPA1, TMBIM4, MTLN, ARL6IP5, TNFRSF13C, RDH10, CDC123, SASH3, EIF3A, HOXB2, SERP1, MTHFD2, SCIMP, POLR2E, TLE3, YWHAB, UBLCP1, RPS10-NUDT3, ATOX1, MTSS1, AGGF1, NFKBIA, RPL27A, FLOT1, ABHD2, ZNHIT1, COX7B, HLA-DRA, CKS1B, PSAT1, GSS, AURKAIP1, VCP, IL10RB, KLRB1, SESN1, NUCKS1, ABI1, STAT3, UBE2M, ARL6IP1, MLXIP, CKS2, DAP3, ELOVL5, CD48, COX6A1, HLA-DPB1, USP9X, PDS5A, C5orf24, RPS27A, NCOR2, GGNBP2, GPR155, TRAPPC2L, TTL, NDUFA13, ZFP36L2, DDX6, SUMF2, ITPR2, HERC1, CYP51A1, MKLN1, RAP1GDS1, API5, PPP1R18, ISY1, ATP13A3, SMARCE1, BLM, SERBP1, ZNF638, CFLAR, PTGER4, APTX, MYCBP2, CD69, PPIA, WDR26, DESI1, MAZ, MRPS11, ERH, LY75, MYO1G, HCLS1, CELF1, GRAMD1B, DDB2, GPRIN3, ZMIZ1, RPL18, ARHGDIA, PBXIP1, YAF2, PPM1G, AGFG1, SF3B6, MIER1, ICAM3, ANKRD10, HMGN2, ITM2A, TAX1BP1, YWHAG, SPCS1, SRA1, DDX17, CD82, SMARCA2, LRRFIP2, CHCHD1, TAF10, NIBAN1, SRP9, KLF2, PJA2, SUPT6H, TFPT, HNRNPA3, NADSYN1, SEC63, TSNAX, CDYL2, MRPS33, TUG1, CIAO2B, RABL6, SAR1B, TXN, SEC61G, DYRK1A, GNG7, YWHAH, SLC25A3, CRYL1, MYO5A, ZMAT2, PSMA5, POMP, FGFR1OP2, CERK, PRKAR2A, NAMPT, SUN1, RPS19, EGR1, SLC5A3, TIGAR, SFT2D1, UQCRB, IL2RG, SKA2, ARPC1B, SEC11A, RAB11A, UQCRFS1, MRPL54, CAND1, RPS21, GPR68, ABRACL, EWSR1, YY1, TMCO1, COPB1, WNK1, OXNAD1, EMC3, PYHIN1, RIF1, MT-ND6, LAGE3, HBS1L, FBXW5, RPL13, CCDC57, ISCU, RNPEP, NDUFC2, BCL11A, CAP1, SGO2, AP2M1, CALCOCO2, RAPGEF1, PDE3B, FMNL1, BAX, TMEM59, RYBP, PSMC1, TSPAN5, ARPC2, SURF1, SSR1, SWAP70, PTPMT1, USP22, SEPTIN2, SYTL2, DEK, ETF1, EIF1, MT-CO3, PHACTR1, MACROH2A1, PUM2, NLRC3, BBLN, ISG20, PRRC2C, NIPBL, NDUFS8, MBNL1, AAK1, CNPY2, GADD45A, DDHD1, CYBA, ASH1L, FNBP1, FBXW2, MTDH, PLEKHA3, TMEM160, PPM1M, DNM1L, CSNK1G3, CCDC47, IFITM1, CIITA, HP1BP3, MYH9, SLIRP, SOS2, BANK1, ETFA, IFNAR2, DENND1B, PPT1, TENT4B, KTN1, TNFRSF18, MS4A1, CENPF, BRK1, POLR2F, GTF3A, POLR1H, VMA21, CHMP5, EBI3, SEC22C, IL2RB, FCRL5, HRAS, POLR2A, STING1, VKORC1, ZNF791, LSM1, PRPF8, ARL3, RNF181, TUBA1A, HSPE1, VAMP8, SRP14, RPA3, TAOK1, ZC3H6, MT1E, NDUFS5, COX7C, POLR3GL, TOP2A, ADRM1, CTSS, SURF4, MALSU1, OCIAD2, FBXO22, CAPRIN1, MCUB, CYFIP2, STK17A, NDUFAB1, CCSER2, ITGAE, VPS53, ADAM28, TIMM10, ABLIM1, RPL26L1, ITM2C, ID2, CIB1, TM7SF3, LPIN2, PDE7B, RFTN1, COX5B, WDR82, NCF1, ACTR3, RPL24, RASGRP1, MTR, PMEPA1, ATP5F1E, FYN, MT-ND2, CNOT2, RAB5IF, TIMM17A, RPL35, EID1, CRIP1, RASAL3, ZBED11, UBA1, EIF4G3, ARID1A, SH3KBP1, SEC31A, IRF8, TAF11, BIRC3, CAST, PHLDA1, TM2D3, PURB, GIT2, ACTR2, ASAP1, GNB1, RAC1, HLA-DQA2, MKKS, CTNNB1, ATXN7L3B, UBE2K, RGS1, CCL5, CNOT9, POLR2J3, VDAC1, ELK1, SNRPF, PPIB, RALGPS2, HAGH, UQCR11, GNG5, VIM, ZNF207, DHRS7, ARFGEF1, RPL3, PRDX5, CDK6, PRR13, TMEM14B, ADAM10, ARL2BP, NFKB2, EIF4E3, TTC32, BCL6, GGCT, PRDX6, NDUFB2, VOPP1, CENPK, GAPVD1, STK32C, SEC14L1, ATXN1, ANAPC16, NCAPD2, LIMD2, APOL6, MRFAP1L1, RAD23B, CAB39, TFDP1, BOLA2, ELK3, NAXE, NFIA, CYB5R3, RBBP4, NSMCE1, CD79A, ZC3HAV1, PSMD10, RECQL, ATRAID, HLA-E, ANXA1, TAB2, HS2ST1, ST8SIA4, ENTPD1, FHIP2A, SPTBN1, TTC14, LAT, SMC3, SOD2, NDC80, EIF4A2, LCN2, DDX52, PCNX1, TPGS2, FDPS, EIF4G2, PSMA1, SF3B5, ZNF428, MSI2, VMP1, PSMA6, SEPTIN6, SYTL3, GNAI2, FGFR1, JUNB, AKR1A1, TMEM14C, MTCH2, ANP32A, ASCC3, FRYL, STAG3, ELAVL1, NDUFB4, GZMM, PTPN22, UBE2L3, HLA-DRB5, CCNH, STAM, FKBP8, LY96, CD24, UBL5, FLYWCH2, NUDCD2, BTG3, SEPTIN9, DNM2, OSTF1, CHMP2A, LSM3, PKIA, COMMD6, CD2, RPAP2, S100A4, RAB27A, RANGAP1, POLR2B, ATP6V1A, HNRNPA1, CHCHD2, PLAAT3, RNF145, ZEB1, ENO1, NFKB1, MAPRE2, SNX6, PDLIM1, POLR2J, CD6, DOCK2, SNU13, TRAPPC1, TIAM1, DIAPH1, MRPL57, STOM, MT2A, PAK2, S100A6, BATF, C9orf78, NDUFB7, NDFIP1, AHNAK, NINJ1, PRKCI, SIRPG, TMPO, ZC3H7A, RUNX3, TRAPPC5, RABGAP1L, HLA-A, CBL, DOK2, KDELR2, CD99, ADGRE5, ATP5IF1, KIAA0586, BLNK, SRGN, INPP4A, AHR, ARIH1, KIF20B, ACLY, ANO6, PTBP3, AKAP13, YIPF4, ZNF292, KCNAB2, INPP4B, VPS28, ATP5F1D, ID3, SUMO2, STMP1, NDUFV2, LASP1, TMBIM6, CD226, KRAS, NDUFB6, PNN, CDK2AP1, RNF167, ARHGAP30, CIAO1, LYRM9, UBXN2A, UBE2S, HNRNPK, AGO2, PIN4, ATP1B3, MAPRE1, CDC26, MZB1, DCTN1, OAZ1, PDIA6, SNRPC, SMCO4, PTMA, ATXN2, H1-4, ZDHHC20, ZNF101, GNB2, CCDC28A, TNRC6C, RHEB, RBL2, MZT2A, GNG2, SATB1, IFITM3, EIF4G1, LNPEP, ARID5B, TTC3, KXD1, ZNF37A, ZAP70, RAB21, BACC1, PURA, PTMS, BCL7C, RPLP1, AFG3L2, RDX, TESC, SH3BGRL, COX6B1, PARK7, CLEC2B, IDS, PSMD8, LIME1, CLPP, RANBP2, LSM8, RBX1, TSPAN14, ARL6IP4, AGO3, SLC7A5, HIGD1A, ANKH, MT-ND3, COXFA4, COA4, HYOU1, MT-ATP6, NDUFB10, USF2, UTRN, SPN, DNPH1, TYK2, GTF3C6, NPLOC4, TXNL4A, GLS, CTLA4, RPS4Y1, SLFN5, NDUFA3, ORMDL1, SERPINB9, SSH1, UBQLN1, PABPC1, DCUN1D1, FYTTD1, NHERF1, ARF6, CISD3, SET, MALT1, NPM1, REEP3, PRDX1, TARS1, ZC3H12D, C22orf39, KLF6, HLA-DMA, CD74, NAP1L1, S100A2, DNAJC1, EIF4E, EIF1B, SNF8, HHEX, PFDN5, ITGB2, FAM162A, GTF2A2, PSMA7, LCP1, SCAND1, ITK, NEK7, MT-ND4, NBDY, CKAP5, RPL37A, ERAP2, UFL1, ABHD13, F5, PPP4R2, EIF1AY, SPOCK2, GPR171, MAN1A2, DYNC1LI2, SMIM15, SUMO1, CBFB, MNAT1, ACOT13, C11orf98, PASK, TGFB1, NDUFS4, POLR2K, ALKBH5, LONP2, CHFR, CD40, PSMC4, ZBTB1, KLHL9, PSMD9, RPS17, RAB8B, RTN4, MRPL13, LY86, LIX1L, ANXA6, LRRC8C, SRI, TPT1, UBE2A, CD5, GPR65, POM121C, ATP5PD, TOMM5, PRDX3, EMC7, SPRR2A, CHD3, CNIH4, FOXP1, RAB2A, PCNA, AP3M2, FAM107B, ATP5MC3, SLPI, METAP2, RBM8A, VPS29, FAS, MRPL27, CTSC, TNIK, ITGA1, NCBP3, TNFRSF9, CD40LG, CMTM6, PAG1, OSBPL8, MAT2B, RPS27L, CD3E, STX11, SRPK1, TRAPPC6B, LPXN, LUC7L3, RCN2, BMPR2, NDUFA2, RACK1, ZFAND5, PMVK, PGK1, GRK2, COXFA4L3, PTPRA, MDFIC, TXNRD1, TSLIG1, NDUFA7, SLC66A3, KLF13, BCCIP, GATAD2B, ATF7IP2, SRSF11, KIF5B, MRC2, PLA2G2C, NDUFB3, UQCR10, CARD8, RPS2, NICOL1, ACAP2, NUDT5, SMAD2, BLOC1S1, CDC42SE2, STX6, NUP98, FKBP3, COX14, CDK2AP2, EPM2AIP1, STIP1, NFE2L2, MAPK1IP1L, SSBP1, TPI1, GPX4, SEC61B, SNRPG, HSP90AA1, TAPBP, RPL13A, CD59, HIF1A, OPTN, LYN, BCL11B, PRKCH, IL6ST, MX2, BLOC1S6, KPNA4, MRPL33, MT-CO2, KPNA2, CDV3, SPAG9, KDM5B, BTK, MT1X, RPL36A, LENG8, HCFC1, PDIA4, ATP5MF, TMEM131, BIRC6, ARL4C, OST4, RANBP1, TNFAIP3, CHCHD5, DHFR, HNRNPH2, CEP350, STAT4, RCAN3, CEP85L, H4C3, COX5A, PKIG, TRAF3, MYC, ZNF706, TRIM22, TMEM167A, HMOX2, USP47, HELLS, CD38, NUP50, RPL9, C12orf57, NBR1, YBX1, EZH2, USP9Y, SMARCA5, S100A10, HNRNPAB, DGKE, TMEM230, IRF1, PHPT1, UBXN4, CD3D, HMGB2, ACAA2, STAT5A, PGAM1, GSPT1, TMEM123, IL21R, CNPY3, DPM3, PHACTR2, CALR, FBXL5, SDF2L1, CALM1, SAP18, GYPC, DAD1, EBP, WDR83OS, RPS15A, SRPRA, MRPL52, LTB, ROMO1, ABHD17A, MRPS34, RPL23A, HCST, NUDT1, PRKAR1A, CBX3, NDUFA1, UBA52, VCF1, RUNX1, PEX39, TCF7, MT-ND1, CLTC, NDUFB1, SUGP2, PRDM1, RBBP6, CTSD, SSR3, PNMA1, CHD4, DHX30, ZBTB25, SEPTIN11, PDCD5, ERO1A, PRPF40A, FURIN, MIEN1, OGDH, ETV6, SYNE1, HNRNPC, FKBP5, CCDC167, HSD17B12, NKTR, SKP1, NUFIP2, DUT, CBLB, DDX3Y, YIPF5, PLAAT4, TRPS1, IFI30, ATP5F1A, CYTH1, PHTF2, CD70, LDLR, LYST, SMC4, HIKESHI, AEN, CYLD, MARCHF1, LCK, ARF3, TOMM20, NDUFA11, PHC3, TNFAIP8, DYNLRB1, CD58, PPDPF, LGALS8, VPREB3, BCOR, REEP5, MAF, SMIM10L1, RPA1, COMMD1, CUEDC2, UFM1, SMAP1, NFATC2IP, ZNRF1, NEDD8, H1-2, ZNF655, STX7, H3-3A, KPNA1, PRDX2, PDE4A, GOLGA4, MIB1, SH3GLB1, OSTC, BCAP29, BST2, RNASEK, EEF2, ELK4, TLE5, PLEC, GNAS, G3BP2, AK3, PRKACB, AKAP11, MED13, IL2RA, DECR1, CD37, APOBEC3C, BUD23, TM9SF2, HNRNPDL, HLA-DRB1, DNAJC19, G3BP1, NAA38, CHURC1, DPYSL2, TAOK3, WAC, ZNF302, GALNT1, TNPO1, MRPL41, SH2D2A, TCL1A, VPS25, MBD2, XRCC5, ITGA4, IWS1, PPP3R1, SS18, PRELID1, CDC50A, UGCG, APEH, CSNK1A1, EFHD2, USP34, KDSR, PEBP1, ARF5, RUNX2, HLA-B, EMC6, FAM174C, POLR2I, ERGIC2, RPS14, KAT6A, CPSF2, ITGB1BP1, COPE, YWHAZ, BIRC2, ZC3H13, TOP1, F2R, RNF5, ZKSCAN1, CPSF6, XRCC6, SMAP2, SPTY2D1, DERL1, PTP4A2, HNRNPF, SH2D1A, BTF3L4, CREM, CCDC107, STIM2, FIBP, ANP32E, ANKRD12, PPP4C, CCAR1, ACP5, PFKFB3, C21orf91, ACTA2, PLGRKT, PPP2R5C, VPS13C, NDUFB8, CSDE1, LRBA, RAB33A, SFXN1, RPS28, MYL6, RAP1B, RANBP9, RSU1, SLC2A3, CAPNS1, MAFG, CMC2, RBMS1, DHX57, TBCA, CAPG, PCNX2, ARPC5, PSMD2, XAF1, IFITM2, UROS, GPR183, KLC1, PET100, HNRNPR, LRRFIP1, HMGB1, TMOD3, H2AZ2, PYURF, ANKRD17, VPS26B, MT-CYB, SYT11, PDK3, PSMD11, CDC37, COMT, NAPA, DYNLL1, ERP29, PMAIP1, HIVEP1, DYNLT1, RDH11, PSMB4, CARHSP1, SUMO3, SMG1, ADAR, CBX1, ALOX5AP, CAMK4, MED29, CARD16, ATP2A2, NDUFAF8, LDHB, SSNA1, TSTD1, MON1B, SMIM26, ANXA7, JPT1, TERF2IP, SAP30, UBE2B, BBC3, NFATC2, PPP1R16B, PCM1, COA5, RBM33, DHX36, NPEPPS, IL7R, SH3BGRL3, PCNP, CLTA, DMAC1, GPATCH2L, ATP5MC1, ARPC4, COX17, PPA1, DBI, IFI27L2, GLIPR1, DBF4, MT-ND5, LIMA1, CAPZB, COA6, KCMF1, HMGN1, VEZT, B2M, PIK3R1, GRAP2, ARID5A, IRF2BPL, TPM3, TNIP1, PDCD4, VDAC3, CSNK2A1, CYCS, TIPRL, OAS1, CD96, CCPG1, SAA1, SUPT5H, SPEN, CAPZA1, DYNC1H1, ATXN2L, COPB2, SLC71A2, NDUFV3, MT-CO1, USP14, ATP2B4, UBB, PDCD6, PSMB3, MPLKIP, MANF, SLC7A6, PIGP, ZFP91, SNRNP200, TRIAP1, ADD1, CCL20, PSMD7, TANK, CD4, RPL39, BZW1, PCBP1, ERBIN, TAGLN2, IKBKB, CCND2, CXCR4, AP2B1, UQCC5, DOCK8, SLA, BNIP3L, UQCC2, BASP1, FDX1, TNRC6A, RBM25, LAMP1, BCAT1, FAM241A, PDE4D, SPIB, RNASEH2C, SQLE, GTF2I, ACTN4, UQCRQ, ANKRD11, HINT2, TOX, SELENOF, LSM4, IGFBP4, ARHGEF6, HDAC7, NCKAP1L, PDAP1, LGALS1, GFI1, MACF1, SLC4A7, MZT2B, DRAP1, ATP1A1, RAB5B, JOSD1, RPS18, TNFRSF1B, ZNF282, ETFB, SLC30A7, LMNA, MYL12B, KRCC1, RPL5, DNAJC15, ZNF708, SYAP1, GALM, CHMP2B, RALBP1, MAN2B1, EPRS1, YTHDF2, GOLM2, RSF1, HIGD2A, CLTB, TOMM7, SRSF4, ARLN, CUTA, IFIT3, MAT2A, TNFRSF4, CAPZA2, SQOR, RORA, MXD4, SCAF11, SELENOS, SSBP3, SMARCC2, PCBP2, STK4, MLEC, SRP19, XPC, SSR4, TRAM1, CLINT1, ICOS, SLAIN2, GTF2H5, MRPL51, UFD1, TMA7, SMIM19, ARHGAP18, SPPL2A, SAMSN1, RPL39L, CAMLG, COX7A2L, CACYBP, TNRC6B, GMFG, MDH1, CD22, SZRD1, SLC39A8, GAPDH, DDX24, LSP1, ROCK1, HAPSTR1, IFT25, OXCT1, PSMC5, LRCH3, HMGN3, CYRIB, ATM, TMED10, CHCHD10, MSMO1, DCTN2, SOX4, H2AJ, COA1, TCF4, ZNF106, PIGX, LPP, RPS8, NFKBIZ, HNRNPUL1, TRIM56, KPNA3, ZMYM2, BRI3, MT-ND4L, AP2A1, BCAP31, NDUFB5, APBB1IP, MRPL20, SREK1IP1, KMT2A, CD52, RAB3GAP1, BLOC1S2, ZC2HC1A, SEPTIN1, CCDC92, PRKDC, HK1, LDLRAD4, CNBP, MPC1, PTAR1, RAP1A, UQCRH, PSMB1, NUCLEOLIN, BSG, VAMP5, PTEN, ELMO1, TRMT112, STAT1, N4BP2L2, CCDC124, PDCD10, PIN1, SAR1A, SEM1, PHLDA3, RBM43, TMED5, CD19, COPS9, RER1, PRRC2B, MDM2, TPR, NUP58, GALNT10, RGS16, TMSB10, KRT10, PFN1, ZNF267, MRPL40, SCP2, LSM5, JAK3, CLIP1, RWDD1, SCAMP2, HINT1, LRRN3, RIPOR2, UBALD2, ARID1B, YME1L1, CCT4, ATP5PF, C6orf89, CDK13, IER5, SLC38A1, PA2G4, DENND4A, TSPOAP1, GOLGB1, NUTF2, FAM120A, HIPK1, EIF2S2, TXN2, APOBEC3H, CD164

Column: Image_4.pdf-0-Unnamed_5
Caption: not observed in exposed and uninfected T cells relative to unexposed T cells ( **Supplemental Figures 4A, B**)  Patterns of T cell expression with HIV-1 infection and exposure. Volcano plot of genes differentially expressed (A), and bar plot illustrating the top 15 Reactome database gene sets enriched in exposed uninfected T cells vs. exposed T cells (B). Colors denote significance and fold change cutoffs: red = absolute log2(fold change) ≥ 0.6 and adjusted p-value < 0.05, pink = absolute log2(fold change) < 0.6 and adjusted p-value <0.05, orange = absolute log2(fold change) ≥ 0.6 and adjusted p-value >0.05, grey = absolute log2(fold change) < 0.6 and adjusted p-value >0.05. Gene sets with adjusted p-value <0.05 were considered significant (A). A positive Normalized Enrichment Score (NES) value indicates enrichment (B). Dot plots demonstrate the expression of 5 oxidative phosphorylation genes in each sub-cell type, comparing unexposed, exposed uninfected, and infected cells. Dot size is proportional to the percentage of cells within a group. The dot color indicates the average expression across the group (red = high, blue = low) (C)  Click here for additional data file
Genes (5): NDUFA13, UQCR11, COXFA4, COX4I1, COX6C

Column: Table_8.csv--Unnamed_0
Caption: Click here for additional data file
Genes (539): NCF1, TMSB4X, CD74, EIF3L, TAF7, RAN, PDIA3, TRA2B, CXCR4, SEPTIN6, ISG15, EIF3F, RPS20, NPM1, SSR3, CD48, RPL35, EIF3E, UBE2V1, PAK2, CD79A, GMFG, PRP4K, ARL6IP4, BPTF, MT-ND4L, IFI30, ARHGDIB, LIMD2, YWHAB, RPL27, GDI2, NOP53, RPL22, EIF3J, SLC25A6, S100A11, TRIR, RPS25, RPS3A, FNBP1, NDUFB11, ANP32B, ARID5B, RSL24D1, PPDPF, RPL4, SERP1, CD69, RBM39, ACTB, HLA-DPA1, FAM133B, SAT1, EIF1, PKM, HLA-B, FXYD5, RPL23, EIF5, ITM2B, MORF4L1, RGS10, SEPTIN7, GAPDH, B2M, DDX5, GPBP1, LSP1, SUB1, CBX3, HNRNPA2B1, PABPC1, IRF9, RPL36A, EIF3H, H1-4, SF1, MPHOSPH8, RPS5, CCNI, ACTG1, H1-10, RSRC2, SWAP70, RBMX, RPS26, RPS4X, SERF2, OFD1, REL, ID3, CD53, CD79B, HNRNPA1, PTPN1, SMCHD1, CD2, BTG2, RPL39, HINT1, ATP5F1E, SCIMP, SNX3, AKAP9, RPS9, EEF2, HP1BP3, OAZ1, CD37, SEC61B, SOD1, GRB2, LARP7, RPL35A, PARP1, WASF2, ISCU, RALGPS2, GUK1, CALM2, IFI16, BOD1L1, MYL12B, NCOR2, ZFP36L1, RPS27, TPM3, IL16, MYL6, ZCCHC7, MTDH, PARP14, PHACTR1, SFPQ, IFITM2, SP100, GABARAP, S100A6, SP140, SYNE2, CHCHD2, H1-3, UBE2D3, NFKBIA, MBD4, HNRNPA3, IFITM1, IK, ARGLU1, OST4, BST2, SPCS2, PSME1, SLPI, STK17B, RPL6, SRSF9, H3-3B, EVI2B, ST13, SH3BGRL, SUMO2, UPF2, ANAPC16, RPS23, THRAP3, PNRC1, PNISR, RAC1, RBM25, PLAC8, FYB1, HSP90AB1, RACK1, HMGN1, DDX18, EIF3G, TMED9, CNBP, LDHA, RPS28, MT2A, DDX24, JTB, EZR, RPL26, SEC62, DNAJA1, UBE2D2, ADAR, GPSM3, RPL7A, RPL13A, PSMB10, ARPC5, PA2G4, ARPC2, RPLP0, U2SURP, EIF4A2, NAP1L4, NSD3, YBX1, CTSH, SRGN, LUC7L3, SH3BGRL3, COX5B, HNRNPM, SRSF3, HLA-DPB1, RPL32, PSMB9, ELF1, JUN, EEF1G, RPL34, CASP4, NMT1, SNX2, FAU, CSTB, IFI6, STK17A, BTF3, RPL37A, SP110, RPL10A, S100A9, FUS, HLA-DQB1, MTPN, RNF213, N4BP2L2, SKP1, SAMD9L, ERH, FTL, IER2, PTP4A2, ARPC1B, SRRM1, PRDX5, NSA2, MS4A1, HLA-DQA2, IRF7, SEC11C, SAMD9, SYF2, TMEM258, HSP90B1, SMAP2, CTSS, CORO1A, GADD45B, ACTR3, GSTK1, SELL, TAF1D, VIM, RPL13, NUCLEOLIN, JAK1, COTL1, H3-3A, HSPA8, LAPTM5, SRSF7, PPIG, NCOR1, MZB1, EEF1B2, CLIC1, PRRC2C, RPL41, EIF2S3, RPL28, LCN2, EIF3K, ETS1, EEF1A1, MARCKSL1, PLCG2, RPL31, TMSB10, IKZF1, NUB1, UBB, ENO1, TMPO, IKZF3, EID1, PSME2, SRP14, RPL17, CIRBP, EEF1D, CAPZB, PSIP1, TSC22D3, PEBP1, ANKRD11, DPP7, LTB, RPS8, HNRNPC, HMGN2, LCP1, TCF4, EMP3, DYNLL1, BTG1, EVL, RPS21, BCLAF1, SET, SOCS1, VPREB3, PTPRC, NUCKS1, FNBP4, RPS12, TUBA1B, MBNL1, HERPUD1, IFIT3, TPT1, RESF1, EIF5B, RPL37, ERP29, PPIB, RABAC1, METAP2, DRAP1, MX1, HLA-DRB1, MT-ND6, MYL12A, HVCN1, RPL38, S100A10, TCL1A, TLN1, SSR4, IRF1, TCF25, TTC3, CDC42, TYMP, ARPC3, GIMAP7, MYCBP2, RPL27A, H4C3, TPR, CRIP1, CAST, SCAF11, EIF5A, ATP5ME, HNRNPA0, UBXN1, RPL14, DNAJC8, IL32, RPL24, SLTM, SON, AKAP13, MT-ND5, RPL9, IL7R, CHD2, SELENOH, RPS17, RPL7, KLF2, PDIA6, UQCRB, CALM1, HMGB1, RPS16, RPS13, ATP5MK, SNRPN, EPSTI1, RPL12, RPS24, HSPA5, PSMA7, HNRNPDL, TMA7, RPS27A, TUBA4A, CD72, S100A2, CUTA, RPL36AL, RPL18, SSB, ITGA4, COX7C, RPS7, DDX21, PTGES3, TUT4, RPS15A, LDHB, SPCS1, PDAP1, RPLP2, RPL29, HSP90AA1, SF3B1, CFL1, CCL5, GNAS, RPL19, RPL8, RPL5, TPI1, COX5A, SPIB, RPL21, GCC2, TNFAIP8, CFLAR, RPL23A, KMT2E, HLA-A, CCNL1, HSPD1, PDCD4, SSR2, CPNE5, USP15, C11orf58, RPS2, SERBP1, RPL10, TCEA1, PPIA, XAF1, SARAF, COX4I1, CHCHD10, LBH, PAPOLA, UBC, UQCRH, ANKRD12, ATP6V1G1, RPS3, HNRNPD, RPL15, RHOA, PRR13, PNN, RPS15, NACA, HNRNPK, HLA-C, CALR, HLA-DMA, H1-2, PLAAT4, PRELID1, SRSF5, POLD4, COX8A, ZFP36L2, RPL18A, PTMA, RAC2, STK4, HLA-DRA, RPS10, RPSA, RSL1D1, ARF1, MIF, FTH1, ADAM28, DDX17, YWHAZ, EIF2AK2, HLA-E, XBP1, MX2, ATP5F1D, BANK1, S100A8, RPL11, BRD7, EIF4A1, LRRFIP1, KTN1, PKIG, TSPO, GSTP1, ARID4B, SRRM2, APRT, HNRNPU, MEF2C, TXNIP, PSMB8, RNASET2, RPS29, CYBA, GNAI2, BTK, EIF2S2, RPS6, VAMP2, ICAM3, DEK, LY6E, JCHAIN, BRD2, DDIT4, ZC3H15, FOXP1, NAP1L1, TBCA, PFN1, GTF3A, ISG20, CD52, CDV3, FXR1, ATRX, ITGB1, RPL3, EIF4B, GYPC

Column: Table_3.csv--Unnamed_0
Caption: Click here for additional data file
Genes (983): GSTP1, RPL9, MT-ND6, BTG2, SAT1, ZC3H13, LRRFIP1, DSTN, TNFRSF14, PLCG2, RSRC2, HMGN2, SAMD9, SLFN5, UCP2, MSN, UBB, SNRPB, SNX3, MEF2C, COX5B, SLTM, MZT2B, COX7A2, UBXN4, MICOS10, CD81, IRF3, PNN, SEPHS2, HLA-DMA, SSB, LSP1, SEPTIN6, FOXP1, S100A10, CYTIP, RPL36A, LGALS3, TCEA1, PTPN2, MYL6, GRB2, IQGAP1, RPS25, GALM, H3-3A, ATP5F1B, HLA-E, SRSF2, PSMB8, SNU13, DYNLL1, CFLAR, CRIP1, EPSTI1, RALBP1, HNRNPA2B1, ENO1, CD59, ATRX, RPL27, TNFRSF4, S100A9, PRELID1, NSD3, ALKBH7, IFI16, EIF1, PSMA2, SAA1, SPCS2, ATP5MC2, TRAF3IP3, MORF4L1, RSRP1, SH3BGRL3, CD3G, RPS24, CDC42SE2, SNRPN, DDX17, RPS18, HNRNPF, ARL6IP4, BRI3, RPS23, ANKRD11, P4HB, HEBP2, RPL22, PRDX2, TBC1D10C, IKZF1, RPL8, TMSB4X, CDC42, GPSM3, PTMA, GBP2, SPOCK2, TMA7, SRSF11, N4BP2L2, FAM133B, SNRPD1, EPB41, RHOG, IQGAP2, IFI6, AKAP13, RBCK1, PSMA4, KMT2A, IFIT1, GYPC, HMGN1, DNAJC7, RPL29, OAZ1, TUBA4A, SPCS1, RPL31, RTF1, CAPZB, CHD2, GIMAP4, HLA-DPB1, CD48, ATP5F1D, SNW1, RPS15A, CYCS, PSME2, SRSF7, ATP5MC3, LIMS1, RNF19A, RPS17, IGFLR1, CASP4, DDT, EIF3H, PPDPF, CALM3, NKTR, RPS20, PPP1R2, TAGLN2, PSMD8, TECR, WIPF1, HSPA8, ZMAT2, SMCHD1, RBM8A, MIS18BP1, SEPTIN1, PCBP1, NSD1, ACAP1, FRG1, TUBB, CYLD, CTSZ, MX2, HNRNPA3, TIMP1, RPL26, CD69, KLF2, NCOR1, SRRM1, SUPT16H, YY1, ISCU, GSTO1, MAP2K2, UBE2V1, TLE5, AMD1, ODF2L, SRRM2, ANP32E, RPS5, CYTH1, TRADD, PPIB, RPL38, ANXA2, SP110, SNRNP70, ABRACL, SKP1, SP140, KPNB1, CCM2, S100A8, HLA-DRB1, ATP6V0B, FAM107B, PSMB10, MZT2A, BRK1, CTSD, SEC11A, VPS28, RBBP4, CHCHD2, H4C3, PTMS, SRP14, MZB1, ACTB, RNASET2, CCT3, YTHDC1, PSIP1, RPL5, CLTA, PKM, CD3D, PSMB6, GPBP1, RCSD1, CD79B, CNBP, SEPTIN7, DNTTIP2, CHD4, NCOA7, ZNHIT1, FYB1, RPS10, IL2RG, TALDO1, PSMC1, IRF1, ANAPC16, PFN1, XBP1, HSPA5, TAOK3, MT2A, PASK, RPL17, RPL32, GDI2, CYBA, CYBC1, CLEC2D, NDUFB11, ARHGAP30, HNRNPC, CIB1, COX8A, NFKBIA, UBC, CD247, HNRNPR, CDC37, USP15, RPL13, HNRNPK, SPTAN1, PHF3, VAMP8, UBE2D3, CALM1, COX7C, MT-CO1, H1-3, RSL1D1, SNX6, TNRC6B, CHD3, HMGB1, PLIN2, UFC1, RSL24D1, UQCRQ, RHOA, EIF4A1, TMED9, GTF3A, ANXA11, MRFAP1, RPL7L1, CFDP1, ATP5MG, PA2G4, NSA2, RESF1, LCK, CTSB, PHACTR2, KTN1, BUB3, EDF1, CALR, MAF1, UBE2L6, CALM2, TRIM22, RPL18A, TLN1, HNRNPA1, CSTB, ATP5PO, RBMX, ANXA1, PAK2, LBH, PPA1, JUND, EML4, UBL5, FNBP1, MRPS6, HLA-B, TAF10, NAP1L1, GNAI2, CAP1, ADAR, SLC25A5, DUSP2, RPS2, SYNE2, STK4, FXR1, CXCR4, PABPC4, BBLN, HLA-DQB1, NME2, H2AZ1, RPS3, RAP1B, CANX, ABHD17A, PEBP1, RAC2, RPL6, CHMP2A, FUS, BPTF, BCLAF1, PSMB1, SNRPD2, RPL19, MIF, SH3BGRL, SUB1, EVL, SF3B1, RAD21, MBP, RPLP2, EIF3I, RPL7, UBXN1, JAK1, CD7, HSP90B1, SFPQ, NDUFB9, SRGN, TCF7, PRPF40A, IL32, CHURC1, RPL4, HERC5, SOD1, TNFRSF1B, JPT1, BRD2, SERPINB1, YWHAH, MT-ND5, PPP1CC, SQSTM1, XRCC6, MT-CYB, EIF3F, BATF, PDIA3, TOP1, PAPOLA, KLF13, RILPL2, UBALD2, DDX24, FXYD5, ILF3, ICAM3, CCNI, MARCKSL1, RPL41, RNF145, CCNL1, ARGLU1, EVI2B, PPIG, PARP14, ANKRD12, KLRB1, LCN2, AP2S1, ZBTB38, S100A11, NDUFA1, CBX3, MSL3, RPL36AL, RSF1, RAC1, TUT4, C19orf53, CD79A, SRSF10, FNBP4, ACTG1, OPTN, IFITM3, ASH1L, ADI1, CWF19L2, EIF3L, CFL1, RPS15, ECH1, ANP32B, HNRNPU, EIF2S3, KMT2E, HLA-DQA2, RPLP0, DNMT1, EEF1B2, MTDH, CLDND1, TXN, STK17B, AP2M1, LGMN, EIF3E, RNASEK, SLC25A6, C11orf58, EIF4B, RPS3A, SOCS1, TSPO, BANK1, C9orf78, HNRNPD, XRN2, SARAF, TNFAIP8, MRPL34, RPL21, GADD45GIP1, ST13, SKAP1, XRCC5, BTG1, TMSB10, BRD7, TIGIT, DAD1, HINT1, RBM4, ZRANB2, VPREB3, ITGA4, RAB7A, HDAC1, ZFP36L1, RPL14, ID3, COX5A, PRDX5, EEF1G, CMTM6, VIM, SERF2, ARPC2, TRAPPC1, HLA-A, STMN1, TBC1D4, BTF3, SERP1, ARHGDIA, TTC3, ARF1, GIMAP7, ZNF706, SUMO2, SHOC2, MYCBP2, MED10, NUCKS1, ATP6V0C, EIF3J, RPS27L, POMP, PPIA, ITGB1, MTPN, KIF5B, PSMB9, TMEM59, SP100, APBB1IP, HLA-DRA, UBE2D2, RBM25, OFD1, NUB1, YWHAB, IK, LTB, ERH, AKAP9, NR3C1, RPL24, TPT1, PTGES3, MBD4, PDIA6, TMEM258, NDUFA3, ARPC5, BOD1L1, CD47, LCP1, ZFP36L2, MBNL1, PSMC5, SNRPG, CD27, TUBA1B, ELOB, RPL15, CELF2, RALGPS2, ATP5F1A, URI1, COXFA4, LEPROTL1, ETS1, SRSF3, STK17A, SOCS3, UGP2, GIMAP5, RPS9, RPS12, BCAP31, RPS21, GCC2, RORA, SH3KBP1, MT-ND4L, RPL12, CTSS, IFI30, NDUFV2, DYNC1I2, RGS1, UTRN, HSPD1, TRA2B, RPSA, RPL35A, CSDE1, MCL1, IRF7, PDAP1, MS4A1, RPS29, PRDX1, SEC62, NDUFA13, NCOR2, ARID4B, RTRAF, PNISR, LAMTOR1, NUDC, GPX4, MALT1, RPS7, MYH9, PARP1, TSHZ2, DDX5, RPS27, PIM2, RPS4X, TERF2IP, EIF2AK2, PPM1G, LSM14A, UQCR11, HIF1A, CDV3, ATP6V0E1, PSMA5, H1-10, RPS8, PSMD7, EMP3, CCDC85B, S100P, SUZ12, RACK1, TPM3, HSP90AB1, HLA-DPA1, THRAP3, CAST, BAX, STAG2, EIF5, EIF5B, DEK, POLR1D, CSNK2B, TPI1, SLIRP, FTH1, SPRR2A, ATP5F1C, GPR183, AURKAIP1, IRF9, HNRNPM, GBP5, BST2, ATF4, HNRNPH1, SAMD9L, GOLGA4, HADHA, TSC22D3, RPL18, RAP1A, YWHAZ, TLK1, PLAAT4, SSBP1, RPS16, IL2RA, SAP18, ORAI2, RPS26, ARL6IP5, VAMP2, DBNL, TPR, H2AZ2, CD74, NASP, PGK1, YWHAQ, CDC42SE1, RPL7A, MPHOSPH8, CD63, TMEM123, SRSF5, PHB2, EIF4G2, EIF2S2, RBM3, AAK1, LAPTM5, SF3B2, ARPC4, SCAF11, DDX6, GOLGB1, FKBP8, SMAP2, IFITM1, NACA, FAU, TMBIM6, TCF25, DPP7, DDX3X, IER2, VMP1, UPF2, WASF2, PET100, SET, ARPC1B, NOL7, NPC2, MAP1LC3B, RPL35, APRT, HMGB2, RPL34, SEC11C, TMBIM4, PSME1, SF1, LARP7, SON, TUFM, TNFSF10, ATP5MF, TAF7, EIF3G, GMFG, ITM2A, ATP5IF1, PPP1R12A, MCUB, TPM4, ANP32A, TMPO, SELENOS, HNRNPDL, CD52, PIK3IP1, UQCRB, PRRC2C, PAIP2, NUCLEOLIN, GSPT1, VDAC1, PARK7, MACF1, CMTM7, MBD2, SEC61B, EIF4A2, BDP1, SYF2, FTL, SRSF9, IFITM2, RPL11, RPL28, RBM17, PRPF38B, NDUFB8, MYDGF, OST4, TGOLN2, FYN, RABAC1, UBE2B, PSMA1, YBX1, COX4I1, HCST, JTB, GUK1, CSK, TYMP, TKT, BIN2, JUNB, ATP5PD, ARID5A, NAP1L4, B2M, SSR2, COX6B1, CIRBP, ACTR2, PTP4A2, ISG20, PCM1, LAT, DDX18, ATP5ME, RPS13, FKBP1A, EEF1D, PRDM2, S100A6, CTSC, PSMA6, HLA-C, ZNF101, BAZ1A, CHMP4A, BAZ1B, NPM1, ARID5B, AIMP1, LY6E, PPP2R5C, COX6A1, TMEM50A, GNAS, PABPC1, H1-2, SERBP1, CIRSR, GPS2, TBCA, MRPS34, RFC1, ARL6IP1, IFI44L, H3-3B, PRR13, LDHB, ACTR3, YPEL3, C1QBP, RPL13A, RABGAP1L, ARF6, SOD2, GABARAP, EIF1AX, PNRC1, ABCF1, YWHAE, PTPN1, CCR7, JUN, DDX21, BACC1, LDHA, SNRPB2, CHCHD10, CD53, CCT8, SCAND1, HP1BP3, LUC7L3, RPL3, BZW1, ZC3H15, CD3E, MYL12B, EID1, RPS4Y1, CLIC1, TMCO1, PBXIP1, RPL10A, LIMD2, ATP5MK, LIME1, ITM2B, ERP29, HSPB1, SYNRG, DNAJB6, EPC1, CDK2AP2, CORO1A, UBE2L3, METAP2, IMP3, ASB2, BSG, HCLS1, POLD4, CD37, NOP53, SRP9, VPS13C, RAN, H2AC20, COTL1, TXNIP, HSP90AA1, DYNLRB1, SMC3, SUMO1, HNRNPA0, EIF3D, ISG15, ROCK1, DRAP1, IL7R, ATP6V1G1, H1-4, CD2, CACYBP, KIF2A, RAB14, PIM1, HLA-F, RPS6, KLF6, ATP5F1E, TAX1BP1, SELL, IL16, CST7, ZNRF1, PSAP, GIMAP1, SHFL, PTPRC, EIF3K, PDCD4, IKZF3, SAMHD1, S100A4, GABARAPL2, SSR4, PSMB3, DDIT4, COPE, RPL10, UQCRC2, UQCRFS1, SLPI, TRIR, EZR, PPP1CA, DNAJC8, ELF1, RBM39, DNAJA1, EIF5A, GSTK1, VDAC2, PTPN7, EIF3A, SRPK2, ARLN, STAT1, XAF1, BCL11B, UBE2I, PHF11, ENSA, PSMA7, SSR3, TFRC, ARHGDIB, RNF213, TAF1D, PLEKHO1, NDUFB10, POU2F2, CSNK1A1, CCT4, S1PR4, MAF, HERPUD1, IGBP1, PARP9, EEF2, IFIT3, PRMT2, MYL12A, JCHAIN, ARPC3, GAPDH, UQCRH, SLC25A3, EEF1A1, NMT1, COXFA4L3, PCSK7, CUTA, AP2B1, VAPA, DDX46, U2SURP, PRP4K, NEDD8, ARL4C, S100A2, MX1
